Paper: PMC5896562 (part 59 of 67)
Gene lists read by software from the paper's tables and supplementary files (Rummagene). Names were converted to human gene symbols, whatever the organism studied; row order is not kept.

Column: NIHMS882515-supplement-Supp_Table_4.xlsx-GSEA_Genesets_Analyzed-Unnamed_254
Caption: to annotate differentially enriched biological pathways (Fig. 2b, c, Extended Data Fig. 4, and **Supplementary Table 4a–f**)
Genes (238): ACTB, ACTR6, AKIRIN1, ALAS1, ANXA6, APPBP2, APTX, AQR, ARAF, ARLN, ARPP19, ATF7IP, ATG4C, AURKA, B4GALNT3, B4GALT4, BAX, BET1, BLCAP, BMP6, BST2, BUB1, C1QTNF3, C1orf162, CARHSP1, CASP2, CASP7, CCDC136, CCDC163, CCND3, CCNH, CCT2, CD70, CDH2, CDK9, CDKN3, CDT1, CEBPG, CERS6, CHD4, CIP2A, CKAP5, COG5, COG7, COL5A2, COX17, CSNK1A1, CTPS2, CTSC, CYFIP1, CYTH1, DAAM1, DCAF15, DFFA, DGAT1, DNASE1L1, DPYSL3, DUSP1, DZIP1, ECH1, EID1, EMG1, ENO1, ENPP4, ERCC2, FAM107B, FAP, FEN1, FIS1, FKBP9, FLNA, FRAT1, FTL, FUT8, FXN, FXR1, FZD2, GBP2, GEMIN5, GLT8D1, GM2A, GMNN, H3C2, HAUS6, HELLS, HIF1A, HNRNPD, HNRNPR, HSD17B11, HUS1, IFRD1, IGF2R, INPP5A, ITM2B, JUN, KAT7, KATNAL1, KHDRBS1, KIAA1217, KIF21B, L2HGDH, LAMC1, LGALS1, LPAR4, LRCH4, LRPPRC, LSM5, LUZP1, MAP1LC3A, MAP2K1, MAP3K4, MAPK9, MAT2A, MCL1, MED13L, MED25, MED26, MED30, MIF4GD, MIS12, MLLT3, MPZL1, MRPL12, MRPL40, MRPL58, MSTO1, MT1A, MTHFD2, MTMR4, MXD3, MXRA7, MYEF2, MYO9B, NAMPT, NBL1, NDN, NDUFA6, NDUFAB1, NIP7, NOTCH4, NOVA1, NRIP1, NSUN4, OSR2, PABPC1, PALLD, PAN2, PDE8A, PDGFD, PDHB, PDS5B, PER2, PHB1, PHIP, PIF1, PIP5K1C, PKNOX1, PLAT, POLR2D, PPP1R18, PRELID1, PROM1, PSMB10, PSME1, PTPN11, PTPRE, PTPRO, PUS1, RAB13, RAB1A, RAB40B, RAB5B, RAD51, RAD51D, RCBTB2, RER1, RNF149, RNF168, RPLP1, RPS15, RRAGA, SACK1G, SAE1, SEC13, SERINC3, SERPINB8, SGK2, SHTN1, SIMC1, SIN3A, SLC25A11, SLC25A13, SLC29A1, SLC35F5, SLC39A8, SLC40A1, SLC7A11, SLC7A6, SLIT1, SON, SREBF1, SRGN, SRI, SRRT, SRSF1, ST13, STS, STT3A, STX17, TBC1D30, TEF, TFDP1, THBS2, TIMM44, TMEM131L, TMEM132A, TOM1L1, TOP2A, TOPORS, TOR1AIP2, TPX2, TRAF1, TRIM13, TRIM23, TRIM34, TRIM56, TUBD1, TXNL4B, UBE2C, UBN2, USF3, VAPA, WFDC2, YY1, ZCCHC8, ZFP36, ZNF211, ZYX

Column: NIHMS882515-supplement-Supp_Table_4.xlsx-GSEA_Genesets_Analyzed-Unnamed_255
Caption: to annotate differentially enriched biological pathways (Fig. 2b, c, Extended Data Fig. 4, and **Supplementary Table 4a–f**)
Genes (237): ABRAXAS1, ACTB, ACY1, ADM, ADRB2, AGRN, AHCY, AKAP10, ALX1, APOBEC3B, ATG4B, B4GALT5, BCAS1, BCORL1, BDH2, BDP1, BIRC5, BNIP2, C3orf52, CA2, CADM1, CALD1, CASP8, CBX5, CCN2, CCNE1, CD74, CDK2AP2, CDKN1A, CENPE, CENPK, CERK, CLPP, CNBP, COL11A1, COX11, CREBBP, CRY1, CSE1L, CTNNA3, CXADR, CYB5R3, DCX, DDA1, DIP2A, DNAI4, DNAJC17, DNAJC3, DR1, EEF2K, EGR1, EIF5, ELL2, EMP1, ENO2, ENPP2, ERBB2, FARP2, FASTKD2, FAXDC2, FIS1, FOSL2, FOXM1, FTH1, FUNDC1, FYB1, GALK2, GDI2, GET3, GFPT1, GMCL1, GMEB1, GPR107, GPR21, GPS1, GREB1, GSR, GTF2I, HACL2, HADH, HCFC1R1, HNRNPU, HSF2BP, HUS1, IBTK, ID4, IDH3G, INHA, ITPR1, JAM3, JAZF1, JUN, JUND, KCTD2, KLF11, LATS2, LGALS1, LPCAT2, LPL, LRIG1, LRRC8D, LSM14A, LSM6, LTB4R, LY6E, LYSMD3, MAP2K3, MAP4K1, MATR3, MCCC2, MED24, MED27, MEF2C, MELK, MEST, MGAT1, MINDY3, MMP16, MPG, MPND, MSI2, MT2A, MTF2, MYADM, NAT1, NCOA3, NDUFS8, NEDD9, NF1, NOP16, NPHP3, NR4A1, NR6A1, NUP58, NUSAP1, P3H1, PACSIN3, PAICS, PCYT2, PELI1, PFKL, PIP5K1A, PKM, PKP4, PNO1, POLR1C, PPARD, PRMT3, PSME2, PTPN21, RAD23B, RALB, RHBDF1, RHOC, RNF141, RO60, RPGR, RPL27, RPL27A, RPS15A, RPS6KA5, RRAGD, RRP7A, RSL1D1, RXRB, SACS, SCRN1, SDF2, SEH1L, SELENBP1, SELENOH, SEMA3B, SEMA4G, SEMA5A, SEPSECS, SERBP1, SERPINE2, SERPINF1, SGCB, SKIC3, SLC12A2, SLC16A1, SLC22A4, SLC27A4, SLIT2, SNAPC4, SNRPF, SOCS3, SPAG5, SPINT1, SREBF2, SRP72, STAM2, STEAP1, STK17B, STRBP, STX2, STX8, SUDS3, SURF1, SYDE1, SYNJ2BP, TACC2, TAF6L, TBL1X, TBX2, TBXAS1, TCP1, TERF2, TGFA, TGFBR3, TGFBRAP1, THTPA, TIMM23, TM7SF2, TM7SF3, TMEM63A, TNFAIP1, TOMM70, TRAPPC13, TRIM9, TRPS1, TUBD1, UBE2V2, UPP1, USP6NL, WDR35, WDR43, WLS, WWP1, YY1AP1, ZBTB24, ZFAND5, ZMIZ1, ZNF362, ZNF394, ZNF652

Column: NIHMS882515-supplement-Supp_Table_4.xlsx-GSEA_Genesets_Analyzed-Unnamed_256
Caption: to annotate differentially enriched biological pathways (Fig. 2b, c, Extended Data Fig. 4, and **Supplementary Table 4a–f**)
Genes (236): ABHD11, ACBD5, ADARB1, ADH5, ALDOA, AMD1, AMIGO1, AMOTL2, ANO10, ANXA2, APC, ARFIP2, ARL5B, ASCC1, ASS1, ATG4A, ATP23, ATP6V1G2, ATXN1, B3GNT5, BCAP29, BCLAF1, CALD1, CBL, CBX2, CCDC117, CCN2, CD47, CENPE, CEP290, CERK, CFL2, CHD3, CHM, CHPT1, COP1, COPA, CPE, CRADD, CROT, CRYZL1, CSE1L, CTSC, DAB2IP, DCBLD1, DHCR7, DMRT2, DNAJB2, DNM1, DSCC1, EBP, EHD1, ELOVL4, ENC1, EPHX1, EVC, EXOC8, FABP5, FAIM2, FBXO32, FGFR1, FIS1, FLNA, FSTL1, GADD45G, GALK1, GHITM, GJA3, GNB5, GPM6B, H2AZ1, HES1, HIPK3, HJURP, HLF, HMBS, HMCN1, HMGA1, HNRNPU, ID3, IFNAR1, IGF1R, INTS8, KCNA2, KIF18A, KLF12, KLHL27, KNSTRN, L3HYPDH, LANCL1, LARP1, LASP1, LIMK2, LPCAT1, LRRC41, LYRM9, M6PR, MAGEE1, MAP2, MBTPS2, MCM6, MCM7, MED6, MED7, MIB2, MIS18BP1, MPV17L2, MRPS31, MSH5, MT1M, MTCH1, MUTYH, MYH9, MYO9B, MYOT, MYRF, NARF, NASP, NAV2, NBL1, NDUFA9, NDUFS8, NECAP2, NEGR1, NFE2L3, NFKB1, NHERF2, NOAZFP, NQO2, NR1D2, NUDCD3, NUMB, NUP210, NUP54, NUP88, ODF2, OPA1, ORAI1, P4HA2, PALMD, PCNX4, PDGFC, PDLIM1, PIK3CD, PIR, PKN2, PLA2G12A, PLD3, PLIN2, PLTP, PNMA1, POGK, POLH, PPARGC1B, PPFIBP2, PPM1K, PPP3CC, PPT1, PSMB10, PSMB2, PSMB6, PSMB7, PSMD10, PSMD7, PTP4A3, PTPN11, PTPRZ1, PUF60, RAC1, RAF1, RBBP8, RBM6, RBX1, RGS5, RHOA, RPL41, RPS16, RXRG, SDC2, SDHAF3, SECISBP2L, SERINC3, SERPINB6, SERPINF1, SGK3, SHMT1, SLC13A1, SLC25A53, SLC27A3, SLC31A1, SLC35A1, SLC35A2, SLC39A8, SMARCD1, SMG6, SMG7, SMS, SNAPC3, SNX1, SORL1, SOX5, SPEN, SPIDR, SRSF12, STARD7, SUPT5H, SYNGR2, TFDP1, TGOLN2, THRAP3, TLE3, TMCC2, TMEM183A, TOB2, TP53INP1, TRIB3, TRIP4, TRRAP, TTC27, TUBA1A, UBE2M, UPF3A, UQCRFS1, URGCP, USP9X, VASP, VCPIP1, WBP1L, YAP1, YES1, ZEB1, ZFP36, ZMAT3, ZNF182, ZNF250, ZNF91

Column: NIHMS882515-supplement-Supp_Table_4.xlsx-GSEA_Genesets_Analyzed-Unnamed_257
Caption: to annotate differentially enriched biological pathways (Fig. 2b, c, Extended Data Fig. 4, and **Supplementary Table 4a–f**)
Genes (232): ABCF2, ACSL3, ACVR2B, AFMID, AGO2, AMIGO2, AMY2B, ANAPC1, ANGPTL4, ANK3, ANXA1, AP3D1, AP5M1, APMAP, APOBEC3G, ARCN1, ARHGAP5, ARPC1B, ATP6V0B, BAG4, BAK1, BBOF1, BCS1L, BDH2, BHLHE40, BICC1, BLTP1, BMP1, BRCA1, BSCL2, BTG2, BZW2, CABYR, CAPZA1, CCT2, CD302, CD99L2, CDC23, CDC45, CDC6, CDCA7, CDH7, CDK1, CDK17, CDKN2A, CENPF, CEP55, CHD7, CHEK1, CIP2A, CNOT7, CNOT9, COL4A5, COMMD4, COX4I1, CREB5, CREBZF, CSRNP1, CSRP1, CTDSP2, DDX19B, DENND11, DNAJC22, DRAP1, EFHD1, EGR2, ELAPOR2, ENPP4, EPB41L4B, ERN1, F8A1, FAF1, FAIM2, FBLN1, FBXL20, FBXW4, FLT3LG, GADD45B, GALNT1, GINS3, GMNN, GNA12, GNA13, GNAI1, GNAI2, GNG11, GRINA, GSN, GTF2B, GTPBP4, GUSB, GYPC, HAGH, HAS2, HCLS1, HES1, HPS4, HS6ST2, HTT, ICA1, IFIT1, IFITM1, IGF2BP3, IL16, IL17RB, IMPA2, ITGB1BP1, KCNB2, KDM6A, KIF15, L3MBTL3, LIG4, LIN7B, LOXL2, LPAR4, LPP, LY6E, MAP2K1, MAP4, MED22, MED7, MEGF9, MEX3B, MIOS, MKI67, MMP14, MPHOSPH10, MPP1, MPZL1, MRE11, MRPL12, MTA1, MXRA7, MYCL, MYH9, NABP1, NAV1, NCOA3, NDRG1, NDUFA5, NDUFB6, NDUFC1, NFATC1, NFKB2, NINJ2, NPM1, NUDT3, NUP210, OXLD1, PARP1, PDCD4, PER1, PFKFB2, PIK3R3, PLRG1, POLA1, POLG2, PON2, PPARA, PPIF, PPP1R9B, PPP2R2D, PPP6R2, PRKCA, PRKX, PRNP, PSEN1, PSMC3IP, PSME4, PVR, RAB11FIP3, RAB13, RAD23B, RALY, RBMS1, RCN3, RERE, RETREG3, RFK, RFTN2, ROCK2, RPS18, RPS24, SAMHD1, SDC2, SERPINH1, SETD6, SH3GLB2, SKA3, SLC19A2, SLC25A36, SLC6A8, SMC1A, SNCAIP, SNRK, SP4, SPAG16, SPRY2, SREK1, SS18, ST6GALNAC3, STC2, SULF2, SYNPO, SZRD1, TAF5, TCF19, TCF4, TGIF2, THBS1, THG1L, TIMM44, TLE1, TM4SF1, TMED10, TMED9, TRIM33, TUSC2, TXNDC9, UBE2L3, UBE2N, UBFD1, UGDH, UHRF1, UTP4, XBP1, YAF2, YY1, ZDHHC23, ZNF160, ZNF484, ZNF775

Column: NIHMS882515-supplement-Supp_Table_4.xlsx-GSEA_Genesets_Analyzed-Unnamed_258
Caption: to annotate differentially enriched biological pathways (Fig. 2b, c, Extended Data Fig. 4, and **Supplementary Table 4a–f**)
Genes (230): ABHD6, ABTB2, ACTB, ADAM23, ADCY9, ADGRG6, AKAP11, AKAP13, ALDOA, ANXA4, ANXA5, AP5M1, ARHGAP35, ARID3B, ARL6IP5, ARMCX6, ARRB1, ASAP1, ATP13A1, ATP1B1, ATP2A1, BAMBI, BBS1, BMAL1, BUB3, C3orf52, C6orf120, CA13, CCN1, CD302, CD99L2, CDC25B, CDC40, CDC7, CDKN2D, CELSR2, CENPE, CHEK2, CHMP1A, COX8A, CREB1, CRYZ, CSNK1A1, CTTN, DAD1, DDIT3, DDX54, DGKE, DHRS1, DNAJC13, DNPH1, DPF3, DUSP9, DYRK4, EIF2B5, EIF5A2, EMILIN3, ENPP1, EPM2AIP1, EPS15L1, ERBB3, ERP29, ESF1, FAF2, FAM110C, FAM3C, FBN2, FBXL7, FDFT1, FGFR2, FIGNL1, FSD1L, FUT4, FXYD3, FZD2, FZD3, GADD45A, GATM, GBP1, GLO1, GLS, GNE, GNPAT, GNPDA1, GORASP1, GPR21, GRK5, GXYLT1, HCLS1, HNRNPR, HOXD9, HPS1, HSBP1, HSPA12A, ICMT, ID2, IFNGR1, IL7R, INPP5A, INTS6, IRAK1BP1, ISG20, ITGA2, ITGB1, JARID2, KDM6B, KIF14, KIF1C, KIF20A, LACTB2, LAMP1, LARGE2, LLGL2, LRIF1, MAGEF1, MAP4K4, MAPRE2, MBD1, MED20, MPG, MRM2, MSH6, MT1G, MTA1, MTCH1, MYD88, NAGA, NARS1, NDUFA1, NDUFS1, NECTIN2, NEK4, NF2, NFE2L2, NIPAL3, NPC2, NR1D2, NUCB1, NUP210, NUP58, OPN3, PAIP1, PATJ, PDIA3, PEG10, PFN1, PGBD1, PHLDA2, PIAS4, PIM1, PIP4K2C, PLAAT4, PLOD2, PNN, POLE, POLR1G, POSTN, PPID, PRDX1, PRKD3, PRP4K, PSEN1, RAB10, RAB27A, RAD51AP1, RARA, RBFOX2, RBM15B, RBPJ, RESF1, RHOQ, RNASEH2A, RO60, RPLP2, RPN2, RPS19, RRAGC, RRP12, RSBN1, SBNO1, SCIN, SERPINI1, SGK3, SLC12A6, SLC12A9, SLC25A17, SLC30A4, SLC38A1, SLC3A2, SLC5A6, SLC6A6, SMAP2, SMIM26, SORD, SPRYD3, SRM, SRP19, SRPK1, SRRM1, SUCLA2, SYPL1, TAOK3, TAX1BP1, TGFA, THOC2, TLE2, TM9SF1, TMEFF1, TMEM106B, TMX4, TPD52L1, TPX2, TRIB1, UBD, UBLCP1, UCKL1, UCP3, UQCRC1, VEGFA, VPS54, WDR62, WEE1, ZCCHC24, ZCCHC9, ZDHHC24, ZNF24, ZNF394, ZNF438, ZNF473, ZXDC

Column: NIHMS882515-supplement-Supp_Table_4.xlsx-GSEA_Genesets_Analyzed-Unnamed_259
Caption: to annotate differentially enriched biological pathways (Fig. 2b, c, Extended Data Fig. 4, and **Supplementary Table 4a–f**)
Genes (233): ABHD11, ACSL3, ACTG2, ACTN4, ACVR1, ADAM19, ADGRV1, AGMAT, AKT2, ANGPT1, APRT, ARHGEF12, ARHGEF3, ARHGEF40, ARID5B, ARRB1, ASB13, ATG9A, ATXN3, AURKB, BACH1, BMF, BMP2, BOP1, C5orf22, CCDC86, CCDC90B, CCNB2, CCNL2, CD2BP2, CD36, CD9, CDC25C, CDC45, CDK2, CDKN2C, CDKN3, CENPH, CHEK2, COBLL1, COQ2, CORO1B, COX5A, COX7C, CPLANE1, CPNE1, CRYAB, CSTF3, CTHRC1, CUL4A, DAB2, DCUN1D1, DDX11, DEPDC1, DGKD, DHODH, DHX9, DNAJC3, DRAM1, DTL, DUSP6, EFNA1, EIF2S2, EIF4E2, ENTPD5, ERBB3, ERN1, EZH2, EZR, FAM174B, FAM76B, FASTKD4, FAT1, FBP1, FGL2, FLII, FLRT3, FOXP2, FSTL1, FZD2, GADD45G, GCDH, GFUS, GLO1, GLUD1, GTF3C3, H2BC15, HBD, HDAC2, HEBP2, HFE, HIF1A, HSPA9, IFI30, IFIT1, IFNAR2, IL7R, IQSEC1, IST1, ITGBL1, JPH1, KAT2B, KCNK5, KITLG, KLHL27, KNSTRN, LIMK1, LPCAT1, LRR1, LSG1, LY6E, LYN, MAF, MAFF, MAN1C1, MAP6D1, MAST2, MDC1, MED10, MED4, MFN2, MON2, MRPL57, MTF1, MTFP1, NBN, NCAPH, NCOA2, NCOA6, NDUFS3, NENF, NFYB, NPAS2, NR2F2, NSUN3, NUMB, NXN, OS9, OTUD7B, PAGR1, PANX1, PBX2, PCYOX1, PDGFRA, PIN4, PKM, PLD1, PNP, POLR3G, POLRMT, PPP1R2, PPP2R1B, PRIM2, PRKCD, PSMB5, PSMC3IP, PSMD11, PYROXD2, RAB3B, RAB6C, RAC1, RAPGEF4, RARRES1, RARS1, RBBP8, RCC2, RETREG3, RFC4, RHD, RHEB, RNF135, RNF146, RNPEPL1, RPS20, RRP12, RUNX1, SC5D, SEC22B, SEMA4F, SERP1, SLC36A1, SLPI, SMAD3, SMAGP, SMC1A, SMN1, SNF8, SNX11, SNX5, SOD2, SP110, SPATA2, SPPL2B, SPRED2, SQSTM1, SS18, SSX2IP, ST13, STAT1, STMP1, SUSD5, TAF6L, TBC1D9, TBL1X, TCF12, TECR, TGFA, TIAM2, TIMP4, TLE4, TMEM38A, TMEM80, TMEM81, TMEM97, TMSB4X, TOM1, TP53BP2, TSPAN12, TUBA1C, UBE2K, UBN1, UNC13B, VHL, VRK1, WRN, WWP2, YARS2, ZBTB38, ZNF207, ZNF420, ZNF493, ZNF740, ZNRF1

Column: NIHMS882515-supplement-Supp_Table_4.xlsx-GSEA_Genesets_Analyzed-Unnamed_260
Caption: to annotate differentially enriched biological pathways (Fig. 2b, c, Extended Data Fig. 4, and **Supplementary Table 4a–f**)
Genes (233): AAK1, ABCC10, ACAT2, ACKR3, ACTN1, ACVR2A, ADAM23, ADPRS, AFF1, ANXA1, APLP2, APOE, ATP6AP2, AURKA, AZIN1, BAX, BCAS2, BLZF1, BMF, BNIP3, C2, CALR, CCDC186, CDKN1A, CEBPG, CENPE, CERS2, CHMP1A, CLK3, COLEC11, CPM, CPNE3, CREM, CSTB, CTTN, CYB5A, CYTH3, DARS2, DDOST, DDX3X, DEK, DMAC2L, DMD, DNAJC14, DNAJC3, DTL, DTNA, EEF1E1, EGLN3, EIF5, ENPP2, ETFRF1, FAM120A, FAM133B, FBXL7, FCHSD2, FEM1B, FGF2, FLNA, FNBP4, FST, GAR1, GLIPR1L2, GLIS3, GPN3, GPR137B, GPX1, GULP1, HDAC5, HIPK2, HMGB3, HMGCS1, HMOX1, ID3, ID4, IER5, ILF3, IMP4, INPP1, INTS7, IPO13, IRAK1, ITGA7, ITGB5, KCNK1, KIF1A, KLF4, KPNA6, LCP1, LIG1, LPCAT1, LRIG1, LRRC23, MAGI1, MAP2K1, MED30, MED6, MED8, MFSD1, MGP, MIPEP, MPP2, MYO5C, MZT2B, NAA25, NAALADL2, NARS1, NCOR1, NCOR2, NDC1, NDUFA9, NDUFS2, NELFE, NES, NF2, NMI, NOL8, NSDHL, NUF2, NUP160, PARP14, PDE8A, PEX11A, PHPT1, PI4KB, PIM3, PLOD3, PLXNA1, PMP22, PNPT1, POLR2I, POLR3H, PPARGC1A, PPIA, PPIL2, PPT1, PRIM1, PRKD3, PRKDC, PRRT3, PRRX1, PSEN2, PSMA1, PSMA4, PSMB8, PTPN11, RAB32, RABEP1, RABGGTB, RACGAP1, RAD9A, RAF1, RASA1, RASD2, RELL1, RGS17, RHEB, RHEBL1, RITA1, RPN2, RPS21, RPS7, RXRB, RYK, S100A10, SACM1L, SAMD13, SASH1, SDHA, SEC24B, SEMA3A, SEPSECS, SERINC1, SERPINF1, SF3B4, SGO2, SH3TC1, SIM2, SKP1, SLC1A3, SMARCA2, SNAI1, SOX4, SPART, SQSTM1, SRGN, SRP14, STK17A, STX7, SULF2, SUOX, SUPT16H, TAF9B, TARDBP, TBC1D9, TBC1D9B, TBCE, TCEAL8, TEAD1, TGFBRAP1, TLE1, TMBIM6, TMEM14B, TMEM9B, TP53RK, TRAK2, TRIM36, TRIO, TRIP13, TTC39B, TTC8, TTL, TWF1, TYMS, USE1, USP25, VAPB, VPS4B, WTAP, XYLB, YJU2B, YWHAZ, ZBTB47, ZCCHC8, ZFAND3, ZFC3H1, ZFP36L2, ZNF22, ZNF275, ZNF282, ZNF503, ZSCAN26, ZWINT

Column: NIHMS882515-supplement-Supp_Table_4.xlsx-GSEA_Genesets_Analyzed-Unnamed_261
Caption: to annotate differentially enriched biological pathways (Fig. 2b, c, Extended Data Fig. 4, and **Supplementary Table 4a–f**)
Genes (228): AATF, ABHD11, ACADVL, ACSL1, ACVR2B, ADAM23, ADRB2, AFG2B, ALDH9A1, APLP2, ARFRP1, ARHGEF2, ATF5, ATP2C1, ATP6V1F, BCAP31, BCHE, BCL2L13, BLOC1S1, BMP6, BPHL, CAB39, CADM1, CCDC106, CCPG1, CDC25A, CDC7, CENPE, CENPM, CERT1, CFLAR, CHAC1, CHAF1A, CHMP1A, CHURC1, CLCN3, COIL, COL6A2, COMMD8, CPNE3, CRAT, CREB5, CSNK1D, CTHRC1, CTNNBL1, DBT, DCAKD, DCP2, DDX11, DERA, DEXI, DGKD, DHCR7, DRAM1, DYRK2, EDRF1, EID1, ESCO2, FAF1, FAM149A, FASTKD4, FAXDC2, FCHO2, FCSK, FRRS1, FUCA1, GBP2, GLB1L, GLMN, GNAI1, GNAQ, GNB1, GRN, GSDMB, H3C7, HAUS6, HDDC2, HES1, HEXB, HIRIP3, HSDL2, HSP90B1, HYCC1, IFIH1, IFT57, IGFBP2, IPMK, IRF3, ISG20L2, JUND, KAT2A, KCNB2, KDM1B, KDSR, KIAA1143, KIRREL1, KPNA5, LARP4B, LBR, LMF1, LPXN, LRPAP1, LRRC8C, LSM12, LSM2, LYRM2, MAD1L1, MAGED2, MAP1A, MAP3K10, MAP4, MAPK12, MAPRE2, MED7, MKRN2, MORC2, MPG, MPP3, MSRB2, MST1, MT1X, MXD1, NAB2, NAGLU, NCAPG2, NCOR2, NCSTN, NDUFAB1, NDUFS1, NELL2, NFIB, NFIX, NID2, NR2F2, NRDC, NUP88, ODC1, OGFR, PABPN1, PCDH7, PDGFA, PDIA4, PGRMC2, PHF14, PHF20, PI4KB, PIM2, PNPO, POLD1, POLR3K, PPP1R15B, PRKCZ, PRSS12, PSMA3, PSMB2, PSMD13, PTCH1, PUM1, RAD54B, RALBP1, RANBP9, RAP1A, RBBP4, RBM27, RBM39, RELB, REV3L, RPL11, RPS2, RPS23, RPS27, RPSA, RRBP1, RRM1, RRS1, RTL8C, S100A4, SC5D, SERINC3, SERINC5, SF3A2, SFMBT1, SGCB, SGSM3, SIN3A, SKP2, SLC11A2, SLC17A5, SLC18A1, SLC22A5, SLC35A1, SLC9D1, SMOX, SP3, SPEN, SPHK2, SRGN, SRPK2, STMN1, SUPT5H, TAB2, TARBP2, TCF19, TEAD4, TFRC, TGM4, THRAP3, TIMCC, TIMELESS, TMBIM1, TMEM158, TMX1, TNFSF10, TOMM40L, TP73, TPM4, TPP1, TTC3, TUBA4A, TUBB3, UBAC1, UBAP1, UFSP2, UNG, UTP23, VPS35, ZNF233, ZNF528

Column: NIHMS882515-supplement-Supp_Table_4.xlsx-GSEA_Genesets_Analyzed-Unnamed_262
Caption: to annotate differentially enriched biological pathways (Fig. 2b, c, Extended Data Fig. 4, and **Supplementary Table 4a–f**)
Genes (232): AATF, ACAD11, ACADM, ACD, ACTR10, AGGF1, AIF1L, AKR1B1, ALMS1, AP1AR, APOE, ARF4, ARMC6, ATG4D, ATP2B4, ATP5F1C, AUTS2, AVEN, BCCIP, BCHE, BID, BLZF1, BRI3BP, BTG3, C12orf75, C18orf54, C1orf54, CADM1, CALD1, CARD8, CCDC85B, CCN2, CD68, CDC123, CFLAR, CHAF1B, CHRM3, CLASP2, CRABP2, CREBL2, CSRP1, DAG1, DBI, DIP2C, DLGAP5, DUSP1, EDEM1, EDRF1, EFNA1, EIF2B5, ENPP2, EZR, FAM219A, FANCA, FLNA, FOXD3, FRK, FUBP1, FYB1, GADD45G, GDE1, GINS4, GLB1, GLRX, GLUL, GPR37, GPRC5B, GRK3, GTF2A2, HIP1, HIPK2, HLA-DPA1, HMBS, HMGCS1, HNRNPL, HPRT1, HPSE, ICE1, ID2, ID3, IFI16, IFT122, IGFBP7, INAVA, INTS9, JAK2, JPT1, KATNIP, KCNJ3, KCNK1, KIAA1217, KIF13A, KIF3A, KLC4, KPNA4, LGALS3BP, LHFPL2, LMNA, LRP5, LSM7, MAGEA3, MAK16, MAML2, MAP1B, MAP3K1, MAP4, MCM6, MED14, MED4, MED8, MET, MFN2, MICB, MPST, MRPL3, MRPL35, MSMO1, MUTYH, MYB, MYDGF, MYL6B, MYLK, N4BP2L2, NAV3, NCEH1, NDEL1, NDFIP2, NDRG1, NDUFC1, NFAT5, NLK, NNT, NOA1, NOM1, NOP14, NRIP3, NTHL1, NUBP1, NUDT5, ODC1, PCYOX1L, PDGFA, PDP1, PFKP, PGK1, PHOSPHO2, PLD6, PNISR, PNKP, POLR2F, POU6F1, PPA2, PPARD, PPP1R15A, PPP1R8, PRKDC, PROSER1, PRPF40A, PSMB1, PTPA, PTPRD, PXMP4, RAD18, RAMP2, RAP1B, RARRES1, RBFOX2, RCC1, REL, RHD, RIC1, RND1, RPAIN, RPS24, SACK1D, SALL1, SCARB1, SCUBE2, SDHB, SERINC5, SHROOM3, SLC17A5, SLC25A46, SLC35C1, SLC44A2, SLC7A8, SMARCA5, SMC3, SNRPD3, SOD1, SPTLC2, STBD1, STK11, SUDS3, SUMO1, TBC1D25, TBL1XR1, TEAD3, TGS1, TIMP1, TMC6, TMEM54, TOB2, TPP2, TPT1, TRIL, TSC22D2, TSNAX, TSPAN14, TSPYL2, TSPYL4, TTC7A, UBE2D1, UBE2T, UBQLN2, USP48, UTP14C, VARS1, VPS4B, WFDC1, WFS1, WIZ, WSCD1, WWP1, WWP2, YIPF4, ZEB2, ZNF277, ZNF354A, ZNF669, ZNF678, ZNF704

Column: NIHMS882515-supplement-Supp_Table_4.xlsx-GSEA_Genesets_Analyzed-Unnamed_263
Caption: to annotate differentially enriched biological pathways (Fig. 2b, c, Extended Data Fig. 4, and **Supplementary Table 4a–f**)
Genes (228): A2M, ABLIM3, ACAA2, ACADSB, ACO2, ADGRL1, AEBP1, AFAP1L2, AGO2, ALDH5A1, ANXA1, ANXA4, APH1A, APOL6, APOO, ARHGAP19, ARHGAP22, ARSB, B3GALT2, BCL7C, BICD2, BID, BMP2K, BNIP2, BOK, BORA, BRCA1, BRD3, BRSK2, BUB1B, C17orf75, CAPNS1, CARD8, CASP4, CAST, CCNG1, CCNH, CD72, CDH2, CDK4, CDK7, CDS2, CENPK, CEP55, CHCHD7, CKAP4, COMMD7, CTBP2, CTSB, CYP26B1, DBP, DDX39B, DDX6, DECR1, DIP2C, DUS3L, DUSP7, ECI1, EFEMP2, EIF2B1, EIF3E, EIF4B, ELOVL2, ENO1, EPHA7, ERCC6L, ERGIC1, FAF1, FAM43B, FN3KRP, FNDC4, GAA, GAS2L3, GID4, GK, GLYR1, GNAI1, GOPC, GPD2, GPR137B, GPRASP1, GTF2I, HDAC2, HECTD4, HIP1R, HMGB2, HSD17B8, HSP90AB1, HSPA4, HSPA8, HTT, ICAM1, ID1, IER2, IFI16, IFIT1, IKBKG, JMJD8, KAT2B, KIF1B, KPNA1, KPNA3, KRT18, LARP7, LDHB, LGALS3BP, LRRC8C, LSR, LYPD1, MAPK11, MAPK6, MBD4, MCM8, MDFI, MED1, METTL5, MID1, MKI67, MON1B, MRPL55, MTG2, MTSS1, NASP, NDC1, NFKB2, NIBAN1, NKAPD1, NMI, NR2F2, NR4A2, NUBP1, P3H4, PARD3, PCMT1, PDGFD, PI4K2B, PIK3R2, PJA2, PLPBP, POLB, PPP2R1A, PRCP, PRKAG2, PRKAR2A, PRKCI, PSMD6, PTCH1, PTOV1, PVR, PXDN, RAB40B, RANBP9, RAP1GAP, RAPGEFL1, RBM14, RFC3, RIBC2, RIPK4, RPS25, RREB1, RSPRY1, RUFY3, SCARB1, SF3B1, SHOC2, SIAH1, SIN3A, SLC36A1, SLC37A1, SLC39A14, SLC7A2, SLC7A6, SLCO4A1, SMARCD2, SOCS3, SPRY1, SPTBN1, SQSTM1, SRSF3, STARD10, STEAP3, STRA6, SUCLA2, SUN2, SUPT5H, SUV39H2, SYPL1, TBC1D31, TBC1D9, TCF25, TECR, TFRC, TGFBR2, THBS1, TIMP2, TM7SF2, TMEM181, TMEM268, TMOD3, TMT1A, TMT1B, TOB1, TPI1, TPM2, TPT1, TRAF1, TRAK1, TRAPPC2, TRIL, UBE2H, UBE2I, UBE2R2, UBR2, UFC1, USP49, VAPA, VDR, VEZF1, WASHC5, XRN2, YBX3, YWHAQ, ZFAND2A, ZNF165, ZNF274, ZNF333, ZNF626, ZNF7

Column: NIHMS882515-supplement-Supp_Table_4.xlsx-GSEA_Genesets_Analyzed-Unnamed_264
Caption: to annotate differentially enriched biological pathways (Fig. 2b, c, Extended Data Fig. 4, and **Supplementary Table 4a–f**)
Genes (226): AAK1, ABR, ACADS, ACLY, ADAM9, ADAMTS1, ADAMTS4, ADCY7, ADCY9, AGBL3, AMT, ANTXR1, APOOL, ASAP1, ASB1, ASH1L, ASPM, ATG4C, ATP1A1, ATP5MC1, ATP6V0B, ATP8B1, ATXN2, AURKA, B3GALNT1, BAIAP2, BKGD, BNIP3, BRSK1, BTBD3, BTG2, C6orf136, CALR, CAMSAP2, CAP1, CASP4, CCDC152, CCNE2, CDKN1A, CDYL, CENATAC, CENPF, CENPN, CFAP20DC, CHST12, CHTOP, CLCN7, COG3, CPM, CRAMP1, CRLS1, CSTF1, CTSC, CTSH, CUL1, CUX1, DCAF12, DMXL2, DPY19L4, DSTN, EEIG2, EIF2S1, EIF2S3, EPHA3, ERAP2, EXPH5, EXT2, FADS2, FAM133B, FAM234B, FASTKD4, FHIP2A, FOSB, FRRS1, GCHFR, GTPBP2, GTPBP4, H2AZ2, H4C11, HERC3, HIPK1, HK2, HNRNPDL, HTT, ID1, ID3, IFFO2, IFITM2, IL10RB, ING3, IRF2, ITGBL1, JPH1, KDM2B, KDM4C, KHK, KIF2A, KPNA2, LAMC1, LDHA, LEF1, LSM14A, LSR, M6PR, MALT1, MAPK10, MARVELD1, MBD6, MCM4, MEGF9, MGST1, MINK1, MLLT10, MOB3B, MRPS30, MTFR1, MTO1, MYG1, MYO5A, NABP2, NAMPT, NFIA, NHEJ1, NMT2, NUP188, NUP37, OSBPL1A, OSBPL9, OSTC, PADI2, PCM1, PI4KB, PIAS4, PLAUR, PLEKHA1, PLPP3, POLR2E, PRC1, PRKD3, PRKDC, PRMT5, PROCR, PSENEN, PSIP1, PSMB7, PTPN12, RABEP1, RBBP8, RBM14, RBM38, REL, REX1BD, RFC1, RGS16, RHOQ, RNF14, RPL19, RPL23, RPL24, RPS26, RRM2, RTKN, SAMD4B, SASH1, SCN9A, SDF4, SDHD, SEC22B, SEMA3E, SEMA4D, SERP1, SHC2, SIRT5, SLC16A3, SLC4A7, SLC7A1, SMC4, SPG7, SPHK2, SPIN3, SRP19, SRPRA, SRSF3, SSB, STIL, STOML1, STX10, STX7, SUPV3L1, TBC1D9B, TGS1, TIAM1, TIMP3, TMSB15A, TNFRSF11A, TNFSF10, TPM2, TPRG1L, TRAF3, TRAM2, TRIB1, TRIM44, TRIP10, TRMT6, TSKU, TUSC2, TXNRD1, UBE2H, UBE2V2, UBE2W, UHRF1, USP2, VAMP8, VAPB, VMA12, WASF3, WDR1, WEE1, WRAP73, WSCD1, ZEB1, ZNF112, ZNF559, ZNF576, ZNF623, ZNF92

Column: NIHMS882515-supplement-Supp_Table_4.xlsx-GSEA_Genesets_Analyzed-Unnamed_265
Caption: to annotate differentially enriched biological pathways (Fig. 2b, c, Extended Data Fig. 4, and **Supplementary Table 4a–f**)
Genes (228): ABCE1, ACER3, ACIN1, ACOX1, ACVR1B, ADAM15, ADH5, AKT1, AMPD3, APTX, AREL1, ARHGEF10, ARHGEF11, ARL8B, ARMH3, ARRDC4, ATG4B, ATP5PO, BARD1, BAX, BCL6, BLTP3B, BTBD9, BUB1, CAPRIN1, CARS1, CASP9, CAT, CBR1, CDC123, CDK1, CDK2, CDK2AP1, CDK9, CDKN2D, CEP63, CHD4, CHEK2, CHI3L2, CLN8, CNN2, COPE, COXFA4L2, CPXM1, CREB3L4, CSRP2, CYCS, DCAF5, DCK, DCTPP1, DGKI, DPYSL3, DRAM2, DZIP1L, E2F3, ECHDC1, ECI2, EFHC1, EHD1, EIF3J, EIF4A3, ELK3, FARP1, FGF11, FOXD1, FRG1, FRMD6, FST, GADD45B, GALNS, GAMT, GGH, GLB1L2, GLMN, GMPR, GPAM, GPBP1L1, GPR37, GPS2, GRK5, GRN, GTPBP4, H2AC8, HDLBP, HEXB, HMGCS1, HMMR, HMOX1, HNRNPH3, HPSE, HSBP1, HSD3B7, HUWE1, ID4, IREB2, ITPRID2, KHK, KIF1B, KLF7, LEPROT, LGALS1, LIMS1, LYG1, MALT1, MCCC2, MCM10, MEA1, MED21, MERTK, MICB, MIIP, MREG, MRPL23, MRPS18B, NCAPH2, NEU1, NME1-NME2, NOL10, NOTCH4, NPDC1, NR1H2, NR2C2AP, NR4A3, NUP37, NUP54, NUP85, NUS1, OFD1, ORC1, PAM16, PARK7, PAXBP1, PDAP1, PDLIM5, PHACTR4, PHB1, PIK3CB, PIM1, PLPP3, PMP22, POLQ, POLR2L, POLR3C, POSTN, PPARGC1A, PPIP5K2, PPP1R3C, PPP2R5D, PRDX1, PRKCA, PRRC2B, PSMB5, PTP4A2, RAB6A, RANGAP1, RBM38, RBPMS, RELA, RFESD, RIPK2, RNASE1, RNMT, RPLP2, RPS10, RPS18, RPS27, RPS5, RSRP1, RUVBL2, SAE1, SCAP, SDC1, SEC62, SELENBP1, SEPHS2, SERTAD2, SGCE, SLC22A17, SLC39A10, SLC7A5, SNAP29, SPAG5, SRCAP, SRRM1, SSBP2, STIL, STIM2, STXBP1, TADA2A, TAF11, TBC1D24, TBC1D4, TEAD2, TIMM17A, TIMM17B, TIMP1, TIMP4, TMPO, TNC, TNFAIP6, TNFRSF25, TOR1AIP2, TOR3A, TP53, TPM1, TRAK2, TRIB2, TRIM44, TRIO, TSC22D2, TTC12, TTC23, TULP3, TVP23B, TXNDC5, UBE2S, UGCG, UQCRB, VEZF1, VMP1, VPS8, WRAP53, WRN, WWC1, WWP1, ZNF281, ZNF646, ZNF839

Column: NIHMS882515-supplement-Supp_Table_4.xlsx-GSEA_Genesets_Analyzed-Unnamed_266
Caption: to annotate differentially enriched biological pathways (Fig. 2b, c, Extended Data Fig. 4, and **Supplementary Table 4a–f**)
Genes (225): ACACA, ACTL6A, ADAM12, AHCY, AHCYL2, AKT1S1, ALDH7A1, ALG8, ANG, ANGPT1, ANTXR2, APOC2, ARL2BP, ATG4A, ATOX1, BAK1, BCAR1, BCR, BICC1, BLM, BRCA1, BRD7, BTF3, BTG3, BUB1B, CABLES1, CACNA2D1, CD33, CDC25B, CDC50A, CDCA8, CDH1, CDK1, CELSR2, CENPA, CENPP, CHML, CIMIP2C, CISD1, CLN5, CLTA, COG7, COL11A1, COL2A1, COLGALT1, COQ7, COTL1, COX5B, CRABP2, CREG1, CRYAB, CTNNA1, CYFIP2, CYP2J2, DAB2, DENND11, DGAT1, DGCR2, DHFR, DIDO1, DMPK, DNAJC3, DRAP1, DTL, EAF2, EBPL, EFHD1, EFTUD2, EPN1, ERO1A, ESF1, EXOSC5, EZR, F3, FAM13A, FAM53B, FASTKD4, FAT1, FBXO31, FRAT2, FTO, GASK1B, GDAP1, GINS1, GLYR1, GOT1, GRAMD2B, HEBP1, HEXIM2, HIC2, HLA-C, HSPA1A, HSPA5, HSPA9, ID3, IDH2, INSIG1, JAZF1, KAT6A, KCNJ14, KHK, KIF2A, KIF4A, KPNA1, LIMK2, LOXL2, LRP8, LTA4H, LYPLA2, MAP3K8, MAPK11, MED1, MED6, MEF2A, MPHOSPH10, MPHOSPH6, MPP1, MRPL3, MRPL42, MRPS12, MT3, MTF1, MYB, MYH9, MYLK, NADK, NDFIP1, NFYA, NKAIN2, NKX2-2, NME4, NOCT, NOLC1, NOP2, NR4A2, OCIAD1, OGFOD2, ORC6, PBK, PCNA, PDIA2, PGRMC1, PHB2, PIGF, PIMREG, PKP4, PLIN5, PLXNB2, POLQ, POLR2J, POMGNT2, PPARGC1B, PPIF, PRC1, PRPF31, PRUNE1, PTK2, RAD51, RAPGEF6, RAPH1, RARRES2, RASL11B, RASSF8, RCAN3, RIN2, RND3, RNF13, RNF4, RPL18, RPS27A, SCAMP2, SCUBE2, SDC4, SEC23IP, SERINC2, SH3RF1, SIRPA, SKP2, SLC12A4, SLC25A20, SLC7A1, SLC7A2, SPPL3, SRPK1, SSR3, ST3GAL5, SYMPK, SYPL1, TGFBR1, TIMP2, TK1, TMEM62, TNFRSF1A, TPM2, TPRG1L, TRIB1, TRIM38, TRIP6, TSPO, TTC39C, TUBB6, TUBGCP2, TUBGCP6, UACA, UBA3, UBE2N, UBE2O, UBE2T, UBLCP1, UNC45A, WDHD1, WRN, YIPF6, YPEL5, ZBTB12, ZBTB38, ZCCHC3, ZHX3, ZMPSTE24, ZNF12, ZNF140, ZNF251, ZNF347, ZNF618, ZWINT

Column: NIHMS882515-supplement-Supp_Table_4.xlsx-GSEA_Genesets_Analyzed-Unnamed_267
Caption: to annotate differentially enriched biological pathways (Fig. 2b, c, Extended Data Fig. 4, and **Supplementary Table 4a–f**)
Genes (224): ACACB, ACBD6, ACY1, ADAMTS4, ADAMTSL3, ADGRA3, ADM, AGRN, AK4, ALDH3A2, ALDH5A1, ANG, ANGPTL2, ANP32E, APBB1, ARCN1, ARF1, ARFIP2, ARHGAP31, ARIH1, ARL5A, ATG3, AZIN1, BAD, BAX, BBC3, BCL2, BIRC5, BLVRA, BLZF1, BRCA1, BTG2, CALM1, CASP6, CAT, CCDC107, CCDC124, CD47, CD9, CDC14A, CDC14B, CDC45, CDC6, CDIP1, CDK8, CDKN1C, CGN, CHAD, CHAF1A, CHPT1, CLMN, CNOT9, COG2, COMMD10, COPB2, CORO7, CRIP1, CTH, CTNNBIP1, CUL4B, DDX10, DECR2, DENR, DGKI, DLG3, DLGAP5, DLST, DNAJC21, EIF4A1, ELOVL6, EMC1, EMD, ENO2, ENPP2, ETV1, EXOSC10, FARP2, FBXW9, FHIP1A, FHL3, FST, FYRD1, GADD45A, GADD45G, GALNT2, GART, GCNT1, GDI2, GFPT2, GPRASP3, GTPBP4, HACD1, HACL2, HAUS8, HINT3, HOXD13, HTATSF1, IFI44, IFIH1, IGF2BP2, INPP5F, IPO7, IQCE, IRF4, IRS2, KCNK1, KLC1, KLHL21, KLHL5, KPNA1, LIMA1, LIMS1, LMAN2, LMBR1L, LPAR1, LTBP3, MAP2K3, MAP2K4, MAP3K2, MAP4K4, MNT, MRPL34, MRPS30, MT1A, MTCL1, MTHFD2L, MYB, NAP1L1, NDUFS8, NEDD9, NEK3, NFIB, NKX2-3, NME1, PARD6B, PCCB, PCK2, PCLAF, PDE4DIP, PDGFA, PDIA3, PER2, PFKM, PHETA1, PHYH, PIH1D1, PIM1, PLCL1, PLEKHA1, PLPP3, PNMA2, POLE3, POLQ, POLR2G, PPP1R10, PPP1R15B, PPP1R9B, PRKACB, PTER, PTPN1, QSER1, RAD9A, RASSF5, RBMX, RETSAT, RFX5, RIC8A, RNF168, RNF6, RO60, RPS28, RPS5, RRM1, S1PR2, SHCBP1, SIK3, SIPA1L1, SLC11A2, SLC12A2, SLC25A44, SLC35A1, SLC38A12, SLC44A1, SLC4A11, SLC7A1, SMAD3, SMC3, SMPDL3A, SMS, SNRNP25, SNRPD3, SOD1, SORL1, SRP68, SRSF10, ST3GAL2, ST3GAL3, STOM, SYNGR1, TERF1, TFRC, TIMM23, TIRAP, TK2, TMEM184B, TMEM229B, TMEM33, TP53RK, TPD52L2, TUBE1, TXNL4A, TXNRD1, USP38, UTP11, WASF1, WBP2, WDHD1, WDR37, WSB2, WWC1, ZNF24, ZNF274, ZNF577, ZNF638

Column: NIHMS882515-supplement-Supp_Table_4.xlsx-GSEA_Genesets_Analyzed-Unnamed_268
Caption: to annotate differentially enriched biological pathways (Fig. 2b, c, Extended Data Fig. 4, and **Supplementary Table 4a–f**)
Genes (225): ADD3, ALDH6A1, ALG13, ANGPTL4, ANXA2, APOE, AR, ARL8B, ATP1B1, ATP2C1, ATP5MC1, B3GALT2, B4GALT5, BBC3, BID, BIK, C21orf58, C2orf42, CACNB3, CAMK2D, CAMSAP1, CCDC88C, CCNB1, CCNB2, CCT6B, CDC50A, CDH3, CDK11A, CDK7, CDKN1B, CEBPG, CENPU, CEP85, CIAPIN1, CKAP2L, CMTM6, CPSF1, CPT1B, CRABP2, CRELD2, CSRP1, CTH, CTSL, CXADR, CYBB, CYFIP2, DDX3X, DGCR6, DHX35, DTYMK, E2F1, EEF1AKMT3, EIF2B1, EMID1, EVI2A, FAM78A, FAT1, FBN1, FBXL14, FHIP1A, FOXD2, FRMD4A, GLRX2, GNAS, GPATCH4, GPRASP3, GPX3, GRIK3, GSTT1, GTSE1, H2AX, H2AZ2, HES1, HEXB, HIRA, HLA-DRA, HMGB2, HSD17B14, IFIT5, IFT25, IGFBP4, ILF3, IRAK4, ITGA4, JAG1, JMJD6, KAT8, KCNJ8, KCTD12, KIAA1217, KIF2C, KIF3B, KLHL28, L2HGDH, LAMA4, LAMB1, LDB1, LHFPL6, LRRC47, LYRM2, MAML3, MAP3K4, MAPK12, MAPKAPK3, MBNL1, MBOAT7, MCM2, MCM6, MDC1, MED24, MED7, METTL9, MFGE8, MIS18A, MTMR3, MTMR4, MYD88, MYO5A, N4BP2, NCOA3, NOC4L, NOP58, NR2F2, NUP58, NUP98, OSBPL2, PAICS, PAX6, PAX8, PBRM1, PDCD4, PDCD5, PFN1, PFN2, PGAP2, PGK1, PICALM, PICK1, PIK3R1, PKD1, PLEC, PLXNA1, PML, POLR2D, POLR2F, PPP2CB, PRAG1, PREB, PRKCI, PRPSAP1, PSMD8, PTPRF, RFK, RGS12, RGS14, RNASE4, RNF13, RPS29, RPS6KB2, SAR1A, SAR1B, SATB2, SCAMP1, SCIN, SDHA, SELENOW, SERPINI1, SET, SH3BP4, SIRT2, SKP2, SLC29A3, SLC39A14, SLC4A3, SMAD3, SMC4, SMIM7, SPIRE1, SPRY4, SRFBP1, SRSF2, SSNA1, ST3GAL1, STEEP1, STX3, SUN2, SUPT6H, SV2A, TBL1XR1, TBP, TERF2, TIMM44, TIMP1, TM9SF2, TMEM126B, TMX1, TNFAIP3, TOP2A, TRA2B, TRAF2, TRIP6, TSC22D3, TSPAN13, TSPAN3, TTC19, TTC3, UBE2E3, UBE2L6, UBE3A, UBR5, UBXN2A, UPF2, UQCRC1, VAMP2, VEGFA, VEGFB, VPS72, WASF2, WDR31, WNK1, XPO6, ZBED3, ZFPL1, ZNF177, ZNF607
